Gene lists read by software from the paper's tables and supplementary files (Rummagene). Names were converted to human gene symbols, whatever the organism studied; row order is not kept.

Genes (27): CD4, CD3D, TNFRSF9, GZMA, TIGIT, IFNG, CD72, ITGAX, CD38, CD79A, CD86, CXCL12, PRF1, TNFRSF17, CD33, CD83, CXCL13, GZMB, CD8A, CIITA, CD226, LAG3, PVRIG, PDCD1, TCF7, ICOS, BTK
Column: oncotarget-15-28633.nxml-Table_1-Gene

Genes (41): CD83, PVRIG, CR2, PRF1, CXCL13, CD33, PVR, PDCD1, TNFRSF18, CD3D, CD19, GZMA, BTK, CD22, GZMB, CD38, TNFRSF9, CD79B, CTSC, CD4, MS4A1, ITGAX, CD274, TCF7, TNFRSF13B, TNFRSF17, CD8A, CD86, CD226, CXCL12, IFNG, LAG3, FCGR2B, PDCD1LG2, ICOS, CD72, CIITA, CD68, CD79A, TNFRSF13C, TIGIT
Column: oncotarget-15-28633.nxml-Table_2-Gene

Paper: PMC11299663
